Paper: PMC8389290
Source: Rummagene, which extracts columns of genes from supplementary tables. Genes are given as human symbols even where the study used another organism, and not in the table's order.

Column: biology-10-00703.nxml--Target
Caption: target is Protein Kinase C Alpha (PRKCA) with 14 degrees among 19 signaling pathways (**Table 5**)  The degree value of target in STCTLR4IL2PPARDPPARGFABP3ALOX5CYP17A1S1PR1S1PR3ASAH1GLI1PTGER2F3CNR1HDAC1HDAC3PLA2G2APLA2G1BPTPRCPTPN6
Genes (20): LPAR1, EDNRB, PRKCA, FGF1, EDNRA, MMP1, ESR1, FGF2, TNFRSF1A, GABBR2, MMP9, ESR2, LPAR3, VEGFA, PPARA, MMP2, NOS2, PLA2G4A, LPAR2, GABBR1

Column: biology-10-00703.nxml--Target_1
Genes (20): CYP17A1, PLA2G2A, GLI1, PPARD, PTPRC, ALOX5, TLR4, PTGER2, HDAC3, FABP3, PLA2G1B, S1PR3, ASAH1, HDAC1, F3, PTPN6, S1PR1, IL2, PPARG, CNR1
